Paper: PMC4915752
Gene lists read by software from the paper's tables and supplementary files (Rummagene). Names were converted to human gene symbols, whatever the organism studied; row order is not kept.

Column: qai-72-344-s001.docx-2-Analyte
Caption: SUPPLEMENTARY MATERIAL
Genes (8): CCL2, CXCL10, IL10, IL13, IL17A, IL2, IL6, IL7
